Paper: PMC5376343
Gene lists read by software from the paper's tables and supplementary files (Rummagene). Names were converted to human gene symbols, whatever the organism studied; row order is not kept.

Column: pcbi.1005432.s007.ods-Table_S7-Unnamed_1
Caption: phospho-tyrosine modifiers, we extended the GO annotation of network nodes with the corresponding terms (**S7 Table**)  Enriched pathways in the lists of Syk targets from MCF7 and MDA231 datasets, using pathways from the Pathway Commons database.(ODS)  Click here for additional data file
Genes (180): ABL1, ABL2, ACP1, ALK, AXL, BCR, BLK, BMX, BTC, BTK, CAMKK2, CDC14A, CDC14B, CDC25A, CDC25B, CDC25C, CDC37, CEP43, CLK1, CNTRL, CRIM1, CSF1R, CSF2, CSF2RA, CSF2RB, CSK, CUX1, DNAJC6, DUSP1, DUSP10, DUSP16, DUSP2, DUSP3, DUSP4, DUSP5, DUSP6, DUSP7, DUSP8, DUSP9, DYRK1A, EFNA3, EFNA4, EFNB3, EGF, EGFR, EIF2AK2, EPHA1, EPHA10, EPHA2, EPHA3, EPHA4, EPHA5, EPHA6, EPHA7, EPHA8, EPHB1, EPHB2, EPHB3, EPHB4, EPHB6, ERBB2, ERBB3, ERBB4, EREG, EYA1, FER, FES, FGF1, FGF10, FGF16, FGF17, FGF18, FGF2, FGF20, FGF22, FGF23, FGF3, FGF4, FGF5, FGF6, FGF7, FGF8, FGF9, FGFR1, FGFR1OP2, FGFR2, FGFR3, FGFR4, FGR, FLT1, FLT3, FLT4, FYN, HBEGF, HCK, HSP90AA1, IGF1R, IGF2R, IL3, IL3RA, IL5, IL5RA, INSR, INSRR, ITK, JAK1, JAK2, JAK3, KDR, KIT, LCK, LYN, MAP2K1, MAP2K2, MAP2K3, MAP2K4, MAP2K5, MAP2K6, MAP2K7, MATK, MET, MTM1, MTMR4, MTMR6, NRG1, NRG2, NRG4, NRP1, NTRK1, NTRK2, PDGFRA, PDGFRB, PRKCD, PTEN, PTK2, PTK2B, PTPN1, PTPN11, PTPN12, PTPN14, PTPN18, PTPN2, PTPN5, PTPN6, PTPRA, PTPRB, PTPRC, PTPRD, PTPRF, PTPRG, PTPRJ, PTPRM, PTPRR, PTPRZ1, RET, RIPK2, RNGTT, ROR1, ROR2, SRC, SRMS, SSH1, SSH2, SSH3, STAT5A, STAT5B, SYK, TEC, TEK, TIMM50, TNK2, TRIM24, TTK, TXK, TYK2, WEE1, WEE2, YES1, ZAP70, ZMYM2

Column: pcbi.1005432.s002.ods-Table_S2-Unnamed_1
Caption: two studies; we respectively selected 265 and 487 proteins as Syk targets (S1 and **S2**)  MDA231 dataset.Datasets of Syk targets in breast cancer cells from Iliuk et al. and Xue et al. “+”, phospho-peptides identified in Syk-positive cells; “-”, phospho-peptides identified in Syk-negative cells. Proteins identified with peptides from both situations are considered as Syk targets.(ODS)  Click here for additional data file
Genes (263): ABI1, ACAP2, ACBD5, ACTA1, ACTB, ACTC1, ACTG1, ADD1, AIP, AKAP9, ALYREF, AMPD2, ANXA1, ANXA2, AP1M1, AP3M1, ARAP1, ATG3, ATXN2, BCAR1, BCAR3, BICD2, BUB1B, C6orf58, CASP8, CAVIN1, CBL, CCDC88A, CCN6, CCZ1B, CDC37, CDC42EP3, CDC5L, CDCP1, CDV3, CENPU, CHD4, CHMP5, CIAO3, CLCC1, CLIC1, CLMP, CLSPN, CNBP, CNOT2, COPB2, COPG1, CPSF7, CRIM1, CRKL, CSDE1, CSTF1, DCTN2, DCTN4, DCUN1D2, DDX42, DDX6, DERL2, DLG3, DNMBP, DNMT1, DOHH, DOK1, EDC3, EDF1, EEF1A1, EEF1D, EEF2, EFNB1, EFNB2, EGFR, EIF3J, ELMO2, ELOA, EMD, ENSA, EPHA2, EPHA4, EPHB1, EPHB2, EPHB3, EPHB4, ERBB2, ESPL1, ETS1, FAF2, FHL2, FLNA, FLNB, FLOT1, FUBP1, GAB1, GAB2, GBF1, GIT1, GIT2, GPKOW, GPRC5A, GSDME, GSK3A, GSK3B, HBS1L, HEG1, HGS, HNRNPK, HNRNPL, HNRNPR, HPS3, HYPK, IFIT3, INPPL1, IRS2, JAK2, KIF11, KPNB1, KRI1, LARP1, LASP1, LAT2, LDHAL6B, LDLR, LIMD1, LIMS1, LIMS2, LMO7, LPP, LPXN, LSR, LTV1, LUZP1, LZTR1, MAP1B, MAX, MCM2, MCM3, MFF, MILR1, MKRN2, MPZL1, MTDH, MTMR6, MTPN, MYL6, MYO1A, NACC1, NCK1, NCOR2, NECTIN3, NEK9, NELFE, NFKBIE, NFYA, NPLOC4, NRP1, NSRP1, NUCKS1, NUFIP2, NUMA1, OCLN, OTUD4, PALM2AKAP2, PALS1, PARD6B, PARK7, PAWR, PCBP1, PDCL3, PEAR1, PELO, PHAX, PHPT1, PIK3R2, PLCG2, PLEC, PLRG1, POLR2C, POMC, POTEE, POTEF, PPIP5K2, PPP1R12A, PPP1R13L, PQBP1, PRDX2, PTPRA, PTPRG, PUM1, PYGB, PYM1, RAB1A, RAB1B, RAB29, RAB7A, RAD21, RCL1, REEP4, RIF1, RIN1, RIOK1, RIOK2, RPAP3, RTN1, SBF1, SCAF8, SCRIB, SF3A1, SF3B1, SFPQ, SGMS2, SHB, SKA3, SMYD3, SND1, SPAG1, SPAG5, SRPK2, SRPRA, SRRT, SSPN, STAM2, STAT3, STIP1, STK4, STRAP, STX4, STX5, SUPT5H, SVIL, TACC1, TADA3, TANC2, TBCB, TFRC, TJP2, TLN1, TMOD3, TNK2, TNS3, TPD52L2, TPX2, TRIM28, TRIP4, TRIP6, TSC2, TTC1, TTC12, TTC9C, TTF2, TTK, TUT7, TYK2, TYW5, UBAP2, UPF1, USO1, VMP1, VPS35, VPS4A, WBP11, YAP1, ZFHX4, ZGPAT, ZPR1
